Paper: PMC12008121
Source: Rummagene, which extracts columns of genes from supplementary tables. Genes are given as human symbols even where the study used another organism, and not in the table's order.

Column: elaf005.nxml-Table_1-mRNA
Genes (8): RPL35A, ST6GAL1, CREBBP, MT2A, ACTB, GART, MAPK3, CADM1
